Paper: PMC11867963 (part 1 of 2)
Source: Rummagene, which extracts columns of genes from supplementary tables. Genes are given as human symbols even where the study used another organism, and not in the table's order.

Column: Table1.xlsx-Sheet1-AATF
Genes (28): A2M, AAAS, AAMDC, AARSD1, ABCA1, ABCB1, ABCB6, ABI1, ABI3BP, ABL1, ACADM, ACAP3, ACE2, ACTN2, ACVR1, ADAR, AK2, ALDH18A1, ALG14, ALG6, ATF6B, ATM, BAG6, CALR, CAPN3, CCL1, DDX3X, DNAJB11

Column: Table1.xlsx-Sheet1-ABCA1
Genes (31): AATF, ABCC4, ABI1, ABI3, ABI3BP, ABL1, ACOT2, ACTA2, ACVR1B, ADAM10, ADAM19, ADAM9, ADK, AKT1, AMD1, AMFR, ANAPC1, ANP32E, APOL6, AREG, ARFGAP1, ARID1A, ATM, ATR, B2M, CANX, CCL25, CDK5R1, CHMP4A, DNAJC10, DNAJC3

Column: Table1.xlsx-Sheet1-ABCA2
Genes (32): ABCB1, ABCC5, ABR, ACAN, ACOX1, ACTA2, ACVR1B, ACVRL1, ADAM12, ADAM17, ADRA2B, ADSS2, AGER, AKT2, ANAPC10, ARID4A, ARID5B, ARL6IP1, ASF1A, ASNS, ATF3, ATRIP, BATF, BATF2, BCAT1, CCL19, CCNA1, CHMP4B, CYP27B1, DNAJC10, EIF4G1, HSP90B1

Column: Table1.xlsx-Sheet1-ABCB6
Genes (32): ABCD4, ABL1, ACSL1, ACTG2, ACTN3, ACTN4, ACVR2A, ADAMTS13, ADORA2B, AGMAT, AHCY, AKAP10, AKT3, ANAPC11, ANPEP, ARL4A, ASF1B, ATF3, ATF5, ATP2B1, B2M, BAK1, BCL3, BST2, CCL21, CCNB1, CDC7, DNAJC3, ECRG4, GET3, HSPA5, NCK1

Column: Table1.xlsx-Sheet1-ABCC4
Genes (33): ABCG1, ABRAXAS1, ACSL4, ADAM19, ADAMTS5, ADM, AGL, AHNAK, AK2, AKAP13, AKT1S1, ANAPC13, ANG, APLP1, ATAD2, ATF4, ATRX, AUTS2, B4GALT1, BCL6B, C1S, CABLES1, CALR, CBL, CCL3, CCNB2, CCND1, CDCA5, ERO1A, EZH2, GET4, HYOU1, NCK2

Column: Table1.xlsx-Sheet1-ABHD17B
Genes (31): ABLIM1, ABRAXAS2, ADAM17, ADAMTS7, ADAMTS9, ADORA2B, AGRN, AHR, AK3, ALG6, ALMS1, ANAPC2, ANXA5, AREG, ATF6, AURKA, B2M, B4GALT5, BIRC3, CAMLG, CASP1, CCL3L1, CCL7, CCNA1, CCND2, CDC25A, CDK4, ERO1B, GATA6, GLP1R, MZB1

Column: Table1.xlsx-Sheet1-ACACA
Genes (31): ACTB, ADAMTSL1, ADGRE5, ADGRG6, ADRM1, AFDN, AK3, ALDH18A1, ALS2, AMOTL1, ANAPC4, APOA4, ATP6V0D1, AURKB, BANK1, BASP1, BCL2A1, BMP2K, CASP8, CCL3L3, CCNA2, CCND3, CCR1, CDC25C, CDKN1A, DAD1, HSP90B1, HSPA5, MYBBP1A, P4HB, PALM2AKAP2

Column: Table1.xlsx-Sheet1-ACAN
Genes (31): ACTL6A, ADAMTSL4, ADGRF5, ADRM1, AHR, AK2, AK4, ALCAM, ALDH3B1, ANAPC5, ANLN, APOBEC3F, APPL1, BAG3, BARD1, BATF2, BCL3, BDNF, BNC2, CCL4, CCNB1, CCNE1, CCRL2, CD14, CDC45, CDKN1B, DDOST, HSPA5, PDIA6, PHGDH, SEC61A1

Column: Table1.xlsx-Sheet1-ACAP3
Genes (32): ACTL6B, ADORA2A, AFP, AGFG1, AKAP12, AKR1A1, ALX4, AMACR, ANAPC7, APC, APLNR, APOBEC3G, ARHGEF2, BANF1, BCL3, BCL6, BGN, BIRC5, BPGM, C1QL1, CCL4L2, CCND1, CCNE2, CD36, CD47, CDC6, CDKN2A, DERL1, P4HB, PPIB, RNF112, SEC61A2

Column: Table1.xlsx-Sheet1-ACLY
Genes (32): ACVR1, AEBP1, AGR2, AHSG, AKR1B10, ALDH7A1, AMPD2, ANXA4, APOC1, AQP9, ARAP3, ASCL3, ATM, BHLHE40, BIRC5, BMP1, BRCA1, BST2, CALCOCO1, CALR, CCL4L1, CCND2, CCNG2, CD38, CD74, CDC7, CDKN2C, DERL2, PDIA2, RPL23, SDF2L1, SEC61B

Column: Table1.xlsx-Sheet1-ACTMAP
Genes (31): ACVR1B, AFF1, AHNAK, AKR7A2, ALB, ALDH9A1, AP3M1, APLP1, ARF6, ASH1L, ATOX1, ATP2A2, ATR, BIRC2, BRCA2, BTG1, CADM1, CCDC107, CCL17, CCL2, CCND3, CCNH, CD44, CDK1, CDKN2D, CMPK2, DERL3, PDIA3, RRP8, SEC61G, UGT1A1

Column: Table1.xlsx-Sheet1-ACVR2B
Genes (30): ADAM17, AIF1, AJUBA, ALAS1, ALDOA, AMBN, APOA5, ARFGEF1, ARL4A, ATP1B1, ATP2B1, BIRC3, BRMS1L, BRPF3, BUB1, C1R, CALD1, CCDC80, CCL22, CCNE1, CD9, CDC25A, CDK2, CDKN3, CEBPB, CNP, DNAJB11, SEC62, SLC39A5, VAPA

Column: Table1.xlsx-Sheet1-ACY1
Genes (28): ADAMTS1, AKAP12, AKAP13, ALAS2, ALDOB, AMELX, ARFIP2, ARHGAP20, ATP2C1, BATF, BAZ2B, BMP2, BUB1B, BUB3, C1QA, C1S, CALU, CCL5, CCNE2, CDC45, CEBPG, CHEK1, CNTFR, CSF1, CUL1, DNAJC10, SEC63, SMPD3

Column: Table1.xlsx-Sheet1-ADAM10
Genes (30): AFAP1L2, AKAP14, ALDH9A1, ALG1, AMTN, AP1G2, ARHGAP10, ARL3, AXL, BATF3, BCL3, BTG1, BUB3, C1QC, CAP2, CASP1, CBX5, CCL8, CCND2, CCNH, CDK1, CHAC1, CHEK2, CRLF2, CUL2, CXCL10, DPM2, KNL1, SGTA, STK11

Column: Table1.xlsx-Sheet1-ADAM12
Genes (30): AIF1, ALDH2, ANG, ANKRD27, ANO8, ARHGAP1, ARHGAP27, ATAD3A, BCL2, BCL6B, BDKRB1, BTG2, C1R, CAPG, CASP3, CASP8AP2, CCL14, CCNA1, CCNB2, CCR10, CDC25A, CDK2, CKS1B, CSF1, CUL3, CXCL11, DBF4, ELOVL6, SGTB, STRADA

Column: Table1.xlsx-Sheet1-ADAMTS17
Genes (30): AKAP8, ALOX5AP, ANGPTL4, ANXA4, APLP2, ARHGAP29, ARHGEF40, ATAD3B, BCL2L1, BDNF, BEST1, BTG3, C1S, CASP4, CBX1, CCL16, CCNA2, CCNE1, CD44, CD70, CDC45, CDK4, CNOT2, CSF2, CUL4A, DDX60, EMC1, HUS1, TP53, UBL4A

Column: Table1.xlsx-Sheet1-ADAMTS19
Genes (28): AKAP8L, AMOTL2, ANKZF1, AOC1, APOA1, ARHGAP4, ARIH1, ATF7IP, BHLHE40, BIRC3, BST2, C2, CASP7, CCL15, CCL2, CCNA2, CCNB1, CCP110, CD59, CD74, CDC6, CDK6, CNOT4, CSF2RA, CUL5, DHX58, EMC10, WDR6

Column: Table1.xlsx-Sheet1-ADAMTS3
Genes (27): AKT1, ANGPTL2, AP1S2, APOA2, ARHGAP5, ARPP19, ARSD, ATP5PB, BLCAP, BMP2, BTG2, C3, CASP8, CCL20, CCL23, CCNB2, CD86, CDC20, CDC7, CDH11, CDK7, CNOT6, CSF2RB, DBF4, EIF2AK2, EMC2, ZBTB17

Column: Table1.xlsx-Sheet1-ADCK1
Genes (28): AMBRA1, ANPEP, APOA4, APOBEC3B, ARHGDIA, ARTN, ASB1, ATP6V0B, BMF, BMPR2, C3AR1, C4BPB, CCL13, CCL2, CCL4, CCNB3, CCND1, CDC25A, CDC27, CDH2, CDK1, CDKN1A, CSF3R, CXXC1, ELF1, EMC3, GFI1, ZNF503

Column: Table1.xlsx-Sheet1-ADCY3
Genes (26): ANAPC1, ANXA6, APOA5, ARHGEF11, ARHGEF26, ATF4, ATXN7L2, AURKA, BMP2K, C5AR1, C9, CA2, CCL5, CCL7, CCND1, CCNF, CDC25B, CDH6, CDK2, CDKN1B, CHD6, CXCL1, DCP1A, EMC4, EPSTI1, GSPT1

Column: Table1.xlsx-Sheet1-ADGRB2
Genes (28): ANAPC10, AOC3, APOB, ARHGEF12, ARRB2, ATXN1, B3GALT2, B3GALT6, C1QL1, CA2, CALCRL, CAPG, CCL2, CCL7, CCND1, CCND2, CCNT1, CDCA3, CDK4, CDKN1C, CNIH2, COL11A1, CXCL10, DCP2, EMC6, INHBA, MCM10, MVB12A

Column: Table1.xlsx-Sheet1-ADISSP
Genes (28): ANAPC11, AP1S2, APOE, ARHGEF2, ASS1, ATXN7L1, B3GALT6, B3GAT1, CACNG3, CALM1, CAPN3, CCL11, CCL17, CCND3, CCNL1, CD274, CDC20, CDCA8, CDK6, CDKN2A, CNTF, COL12A1, CXCL11, DCTN1, EMC7, LATS2, MCM2, TENT5A

Column: Table1.xlsx-Sheet1-ADK
Genes (28): ANAPC13, APLNR, APOL1, ARHGEF3, ATAD2, B3GAT3, B4GALT2, BBS1, CALCOCO1, CALM3, CASP3, CCL2, CCL24, CCNE1, CCRL2, CD38, CDC25A, CDK1, CDK7, CDKN2B, CMTR1, CNTNAP1, COL16A1, CXCL13, DDIT4, EMC8, MCM3, POLE

Column: Table1.xlsx-Sheet1-ADNP
Genes (28): ANAPC15, APP, AQP1, ARHGEF7, ATG5, B3GNT3, BATF2, BMP7, CASKIN2, CASP1, CCL20, CCL26, CCNE2, CD40, CD44, CDC25B, CDK4, CDKN1A, CDKN2C, COL1A1, CPEB4, CXCL3, DDX10, DRC1, EMC9, GBP2, MCM4, PPP6C

Column: Table1.xlsx-Sheet1-ADPRHL1
Genes (27): ANAPC16, ARHGAP15, ARL8A, ARSA, ATP6V1C1, B4GALT1, BATF3, BMS1, CASP10, CCDC107, CCL22, CCL27, CCND2, CCNH, CD69, CDC27, CDKN1A, CDKN1B, CDKN2D, COL1A2, CREB1, CXCL9, DKC1, ERN1, GBP4, MCM5, RCC1

Column: Table1.xlsx-Sheet1-ADSS2
Genes (28): ANAPC2, ARHGAP30, ARSB, ATG4B, AURKA, B4GALT2, BCL9L, BTF3, CASP3, CCL24, CCL28, CCL5, CCND3, CD74, CD80, CDC14A, CDC45, CDKN1B, CDKN1C, COL3A1, CREB1, CSF1R, DNAJA4, DNTT, ERN2, GMPR, MCM6, SKP2

Column: Table1.xlsx-Sheet1-AEN
Genes (27): ANAPC4, ARL4C, ARSD, AURKA, B4GALT4, BCAR3, BHLHE41, CASP1, CASP4, CCL18, CCL5, CCM2L, CCNE1, CD83, CD86, CDC14B, CDC6, CDKN2A, COL4A1, CREB3, CSF2RB, DNAJB9, EBI3, EXT2, HERC6, MCM7, SPDYA

Column: Table1.xlsx-Sheet1-AFF2
Genes (25): ANAPC5, ARPC2, ARSF, B4GALT7, BCL2L1, C2CD2L, CASP4, CASP5, CCL20, CCL7, CCR4, CD40, CDC16, CDC7, CDKN1A, CDKN2B, CDKN2C, COL4A2, CREB3L1, CXCR5, DNAJC3, FAF1, FAS, HLA-C, MCM8

Column: Table1.xlsx-Sheet1-AFF4
Genes (27): ANAPC7, ARSG, ATP1A2, BCAR1, BIK, BIRC5, CA14, CASP7, CBR4, CCR7, CD44, CD69, CDC20, CDK1, CDKN2C, CDKN3, CEBPB, CFB, COL5A1, CREB3L3, CXCL1, CYLD, EDC4, FAF2, GRB2, IFI27, ORC1

Column: Table1.xlsx-Sheet1-AGMAT
Genes (27): ANGEL2, ARSH, AURKB, BCL2L11, BLTP3B, BPNT1, CACUL1, CASP9, CCND1, CCRL2, CD48, CD70, CDC23, CDK4, CDKN2D, CEBPD, CENPE, CFH, COL5A2, CREB3L4, CXCL2, DCLK1, EDEM1, FAM8A1, HAX1, IFI30, ORC2

Column: Table1.xlsx-Sheet1-AGO2
Genes (27): ANK3, ARSI, B3GNT2, BCR, BLVRB, CACNA1H, CBLB, CBX5, CD14, CD44, CD79B, CD86, CDC25A, CDKN1B, CDT1, CENPM, CFLAR, CIITA, COL5A3, CXCL3, E2F1, E2F3, EEF2, FKBP1A, HMOX1, IFI35, ORC3

Column: Table1.xlsx-Sheet1-AGRP
Genes (26): ANKFN1, ARSJ, BCL2A1, BIN1, BRCA1, CAPN5, CCDC6, CCL5, CD40, CD81, CDC25B, CDC42SE1, CDKN2C, CHEK1, CKS1B, CLCF1, CMKLR1, COL6A2, CXCL5, E2F2, EHD1, EIF2AK3, GANAB, IFI44, IFNAR1, ORC4

Column: Table1.xlsx-Sheet1-AIFM3
Genes (27): ANKLE2, ARSK, BIRC3, BIRC5, BRIX1, CASP6, CCER1, CD36, CD48, CD83, CDC25C, CDC27, CDK6, CDKN3, CHEK2, CMPK2, COL6A3, CSF1, CUL1, CXCL6, E2F3, EIF2S1, ENKD1, GET1, IFI44L, IFNGR1, ORC5

Column: Table1.xlsx-Sheet1-AK2
Genes (27): ANKRD17, ARSL, BMP2K, BRCA2, BTG3, CD40LG, CD44, CD55, CD86, CDC14A, CDC26, CDIP1, CENPA, CHD4, CIT, COL7A1, CSF2, CSF2RB, CXCL8, DBF4, EIF4A1, ENO3, GADD45A, GET3, IFIH1, IFNGR2, ORC6

Column: Table1.xlsx-Sheet1-AK3
Genes (26): ANKRD53, B2M, BMP5, BUB1, CD46, CD69, CDC27, CDC42SE2, CDK1, CDK7, CENPE, CFAP57, CHD6, CKS1B, COL8A2, CXCL1, CXCL10, DHFR, EIF4A2, ENTHD1, GPAA1, IFIT2, IL10RB, MCM2, PPBP, RAD1

Column: Table1.xlsx-Sheet1-AKAP1
Genes (27): ANLN, BACE1, BRPF1, C12orf75, CAPZB, CD55, CD70, CDC45, CDC6, CENPA, CENPF, CERT1, CFL1, CKS2, CLCN1, COMP, CXCL10, CXCL11, DYRK1A, EIF4A3, ETV1, HLA-A, IFIT3, IL12RB1, MCM3, PF4, RAD17

Column: Table1.xlsx-Sheet1-AKAP10
Genes (27): ANXA1, BCHE, C1orf54, C5orf22, CCDC88A, CD59, CD82, CDC6, CDCP1, CFHR1, CGN, CHAF1A, CHPF, CLCN2, COPA, CSE1L, CXCL11, CXCL9, E2F1, EIF4E, FAM117A, HM13, IFITM1, IL13RA1, MCM4, PF4V1, RAD9A

Column: Table1.xlsx-Sheet1-AKAP12
Genes (27): APC, BDNF, C1R, CCNB1, CCNB2, CDA, CDC7, CDKN1A, CDKN1C, CFLAR, CHD4, CHEK1, CHPF2, CLDN5, CRLF1, CTCF, CXCL2, CXCL9, E2F2, EIF4EBP1, FGF1, HSD17B12, IFITM2, IL15RA, MCM5, RFC2, RIGI

Column: Table1.xlsx-Sheet1-ALDH18A1
Genes (27): APP, BGLAP, C1S, CCN2, CCNB2, CD2AP, CDH13, CDK1, CHCHD5, CHMP1A, CHRM1, CHST1, CHST2, CISH, CLOCK, CTPS1, CXCL10, CXCL3, DDX60, E2F3, EIF4G1, FHL3, HSP90B1, IFITM3, IL17RA, MCM6, RFC3

Column: Table1.xlsx-Sheet1-ALDH3B1
Genes (27): APPL1, BMP15, C3AR1, CCNE1, CDC27, CDK2, CDK5R1, CHD9, CHST12, CIART, CKAP4, CKS1B, CLEC5A, COL11A2, CTHRC1, CXCL11, CXCL6, DCK, DHX58, E2F4, ERN1, FOXS1, HSPA5, IL15, IL17RB, MCM7, RFC4

Column: Table1.xlsx-Sheet1-ALDH6A1
Genes (27): ACKR3, APPL2, BMP4, C4A, CCSAP, CDC42, CDK4, CEBPB, CHST2, CKS2, CLK3, CMKLR1, CNNM1, COCH, COL16A1, CXCL1, CXCL13, DCLRE1B, E2F5, EIF2AK2, ERO1A, FTHL17, HYOU1, IL18R1, IL4R, MDM2, RFC5

Column: Table1.xlsx-Sheet1-ALDOA
Genes (26): ARF1, BPIFB2, CALM1, CCN1, CDC25A, CDC42BPA, CDK6, CFB, CHST4, CNN2, CNST, COL6A1, COQ8B, CSF1, CTCF, CXCL12, DCTPP1, E2F6, EIF4E3, EXOC2, FUT7, IL1B, IL7, INSIG1, MNAT1, RPA1

Column: Table1.xlsx-Sheet1-ALG1
Genes (27): ARHGEF10, C3, CAV1, CDC42EP1, CDC45, CDK7, CFH, CHST6, COL27A1, COL2A1, CREB1, CSF1, CSF3, CUL1, CXCL16, CXCL6, DDX39A, EPSTI1, EXOSC1, FBXO5, G3BP1, IL1R1, INSIG2, IRF1, MYC, RIGI, RPA2

Column: Table1.xlsx-Sheet1-ALX4
Genes (27): ARID1A, C4A, CAVIN1, CCN1, CDC42EP2, CDC6, CDKN1A, CITED2, CLU, COL4A5, COMMD3, CSF1R, CSF2, CSF3R, CUL3, CXCL14, DEK, DENND5A, EXOSC10, FAS, GATA4, GMNN, IL1R2, IRF2, KRTCAP2, MYT1, RPA3

Column: Table1.xlsx-Sheet1-AMD1
Genes (27): ARID1B, CALR, CCDC80, CDC42EP4, CDC7, CDKN1B, CLDN3, COL4A2, COL4A6, COPS7A, CSF2RB, CST7, CUL4A, CX3CL1, CXCL17, DAB2, DEPDC1, DNAJB4, EXOSC2, FCGR1A, GDPD5, HDAC1, IL2RA, IRF7, MAGT1, ORC1, WEE1

Column: Table1.xlsx-Sheet1-AMDHD2
Genes (26): ARID2, CALR3, CCL13, CDCA8, CDK1, CDKN1C, CLDN9, COL7A1, CP, CSDE1, CTDSP1, CTLA4, CUL5, CXCL10, DCN, DIAPH3, DRAM1, EXOSC4, FGL2, GEM, IL2RG, IRF9, JAK2, MAP3K5, ORC2, XCL1

Column: Table1.xlsx-Sheet1-AMER1
Genes (26): ACKR5, ARL3, CALU, CCL15, CDK1, CDK5RAP2, CDKN2A, CLN6, CPM, CPT1B, CTBP2, CTDSPL2, CTSZ, CXCL11, DBF4, DKK1, DLGAP5, DUSP1, EXOSC5, FPR1, IL3RA, ISG15, LIN37, MARCHF6, ORC3, XCL2

Column: Table1.xlsx-Sheet1-AMMECR1L
Genes (26): ARPP19, CANX, CCL2, CDK2, CDKN2B, CENPE, CMTR1, COG2, CR1, CTSF, CTSH, CUEDC1, CX3CL1, CXCL10, CXCL6, DDX39A, DNMT1, DPYSL3, DUSP2, EXOSC9, GREM1, IL4R, ISG20, LIN52, MLEC, ORC4

Column: Table1.xlsx-Sheet1-AMPD2
Genes (25): ASAH2, CASQ1, CCN1, CDKN2C, CENPF, COL5A1, CR2, CUL4B, CXCL10, CXCL9, CYFIP1, DCHS1, DKC1, DONSON, DST, DUSP4, FKBP14, GBP4, HIVEP1, IL2, IL6, LAMP3, LIN54, MMGT1, ORC5

Column: Table1.xlsx-Sheet1-ANAPC13
Genes (26): ASCL1, CASQ2, CCN2, CDKN2D, CDT1, COPB2, CPAP, CSRP1, CXCL11, CXCR6, CYP24A1, DCPS, DMD, DNTTIP2, DSCC1, DUSP5, ECM1, FUS, GBP6, HOXA4, IL4, IL6ST, LAP3, LIN9, MZB1, ORC6

Column: Table1.xlsx-Sheet1-ANGPT2
Genes (25): ASNS, CCN1, CCN3, CENPA, CEP192, CHEK1, CTH, CTSB, CXCL16, CYBB, DAB2IP, DENND5A, DR1, DUT, E2F8, ECM2, EDN1, GCH1, GEMIN4, HSPG2, IL7, LGALS3BP, LYN, NBAS, PCNA

Column: Table1.xlsx-Sheet1-ANKHD1
Genes (26): ATAD5, CD302, CD4, CENPE, CEP250, CHEK2, CTSC, CXCR4, CXCR5, DCBLD2, DGKA, DHRS3, DTYMK, E2F8, EBNA1BP2, EDIL3, EFNA1, GOSR2, GPR18, IER5, IL9, IL9R, LPAR6, MAX, NPLOC4, POLA2

Column: Table1.xlsx-Sheet1-ANKHD1-EIF4EBP3
Genes (26): ATF2, CD52, CDH2, CENPF, CEP57, CREBBP, CTSD, CYB5A, CYLD, DGKH, E2F1, EBI3, ECM1, EED, EFEMP2, EGR1, EIF3A, GZMA, H2AX, IL15, IL1RAPL1, INHBE, LY6E, MCM10, ORMDL1, POLE

Column: Table1.xlsx-Sheet1-ANKRD12
Genes (26): ATM, CDC25B, CENPN, CEP72, CERCAM, CTSH, CUL1, CYP2D6, DCN, DGLUCY, E2F2, EDN1, EGR2, EIF2S1, EIF4B, ELN, EMP1, HERC6, HERPUD1, IL1RN, IL21, IRF1, MCM2, MOV10, ORMDL2, POLE2

Column: Table1.xlsx-Sheet1-ANKRD13B
Genes (26): AURKA, CDC42EP3, CENPQ, CES1, CKAP5, CTSL, DAP3, DBF4, DDIT4, DNAAF9, E2F3, EGR3, EIF2AK2, EMC1, EMP3, ENO3, ESPL1, HIF1A, HSP90B1, IL2, IRF9, MCM3, MX1, ORMDL3, PRIM1, TSLP

Column: Table1.xlsx-Sheet1-ANKRD17
Genes (26): AURKAIP1, CELF2, CENPU, CES2, CLASP1, CTSV, DCLK1, DEPDC1, DPP8, E2F1, E2F4, EHD1, EMP3, ENO2, ENPP1, EPB41, EXOSC8, HLA-A, HSPA5, IL3, IL6, ITGA4, MCM4, NCOA7, OS9, PRIM2

Column: Table1.xlsx-Sheet1-ANXA6
Genes (26): ADGRE1, AURKB, CEP55, CERK, CES3, CLIP1, CTSO, DDR1, DLD, DST, E2F2, EFNA5, EIF1, EOMES, ERCC6, EZH2, FAP, HLA-B, HSPA9, IL5, IPO4, ITGB3, MCM5, NMI, OST4, RB1

Column: Table1.xlsx-Sheet1-AP1S2
Genes (26): AURKC, CEP85, CFL2, CFP, CLIP2, CSF2, CTSS, DOCK4, DPYSL4, DYNC1I2, E2F3, EGF, EREG, ERLIN1, ETS2, ETV4, FAS, GINS1, HLA-DMA, HYOU1, JAK3, JUN, MCM6, NUB1, OSTC, RPA1

Column: Table1.xlsx-Sheet1-AP3D1
Genes (25): AVEN, CH25H, CHAF1A, CHGB, CNTRL, CXCL1, DSC2, DYRK4, E2F4, ESPL1, ESRRA, F2RL1, F2RL2, F3, FBLN1, GINS3, HLA-DQA1, IARS1, IL13, KAT7, LEPR, MCM7, OAS1, P4HA1, RPA2

Column: Table1.xlsx-Sheet1-AP3M1
Genes (26): AZI2, CHAF1B, CHRDL1, CHSY1, CNTROB, DGKG, E2F3, E2F5, ECD, EIF3E, EPO, ESYT1, EWSR1, F3, FAH, FBLN2, FFAR2, GINS4, HLA-DRB1, IFIT1, KCNS3, LTB, MCM8, OASL, P4HB, RPA3

Column: Table1.xlsx-Sheet1-APEX1
Genes (25): BABAM1, CKAP2, CKAP4, CLEC10A, DGKH, EBF1, EFNA3, EML2, EP300, EXO1, FABP3, FBLN5, FJX1, FPR1, GH1, GSPT1, HLA-G, HYCC2, IGFBP1, KY, LTBR, MNAT1, OGFR, PDIA3, TFDP1

Column: Table1.xlsx-Sheet1-APOA5
Genes (26): BABAM2, CKS1B, CLIC2, CLN6, CSNK1D, DOCK10, EGFR, EHF, EOGT, ESPL1, EZH2, FADS3, FBN1, FGL2, FOS, FZD5, GH2, H2AX, ICAM1, IMP3, LAMA1, MAP3K8, MYBL2, PARP12, PDIA6, TFDP2

Column: Table1.xlsx-Sheet1-ARF6
Genes (26): BACH1, CKS2, CLIC4, CLU, CSH1, CTTN, DOCK4, EGLN3, EIF4A2, EPB41L2, FANCC, FBN2, FCHSD2, FLT3LG, FOSB, FZR1, GABBR1, H2AZ1, IDO1, KDELR3, LASP1, MYC, MYD88, PARP14, PIGA, TP53

Column: Table1.xlsx-Sheet1-ARHGAP12
Genes (26): BANF1, CLPTM1L, CMTR2, CNPY3, CSH2, CYTH2, DOCK9, EIF4G1, ELF3, EPHB6, FBXO5, FERMT2, FGF6, FOSL1, FURIN, GADD45A, GCH1, HELLS, IFI27, KHSRP, LIX1L, ORC1, OSMR, PARP9, PIGC, WEE1

Column: Table1.xlsx-Sheet1-ARHGAP17
Genes (25): BAP1, CMSS1, CNN3, COL10A1, DLG1, DPP4, EIF5A, ENO1, ERAP1, FGF2, FKBP11, FOSL2, FOXN3, GABARAPL1, GADD45B, GNA15, HMGA1, IFI30, KIF5B, LPO, ORC2, PDGFC, PIGH, PLSCR1, PRL

Column: Table1.xlsx-Sheet1-ARHGAP20
Genes (25): BARD1, CNRIP1, COL11A1, COPB2, DLGAP5, DUSP5, ENO2, ENO3, ETFA, FLNA, FOSL1, FUT4, G3BP1, GADD45B, GADD45G, GNAI3, HMGB2, IFI35, LSM1, LTB, ORC3, PF4, PIGK, PNPT1, THPO

Column: Table1.xlsx-Sheet1-ARHGAP44
Genes (25): BAZ1B, COG8, COL11A2, COX7B, CSF3, DOCK2, DUSP6, ERN1, ERO1A, EXT1, FMOD, FOXD3, G0S2, GALM, GINS2, GP1BA, GSK3B, HELZ2, HMGB3, IFI44, LSM4, MADCAM1, ORC4, PIGM, PIK3R5

Column: Table1.xlsx-Sheet1-ARHGAP45
Genes (25): BBS4, COL12A1, COL15A1, CPD, DOCK4, DYRK2, EXT1, EXTL3, FAM117A, FN1, FOXJ3, GADD45A, GATA1, GPC3, GSPT1, HDAC1, HMMR, IFI44L, LEP, MAML2, MTHFD2, ORC5, PIGP, PIM1, PROCR

Column: Table1.xlsx-Sheet1-ARL2
Genes (25): BCAT1, COL13A1, COL16A1, CRIPT, DST, EHD1, EXT2, FABP5, FAM43B, FOXC2, FXYD2, GADD45B, GBP4, GPR132, H2AZ2, HDAC2, IFIH1, IL6, JPT1, MIDEAS, NFYA, ORC6, PIGQ, PLA2G2A, PSMA3

Column: Table1.xlsx-Sheet1-ARL3
Genes (24): BCCIP, COL14A1, COL18A1, CSRP3, DYNC1H1, ERAP2, FAM162A, FAM174B, FGF1, FSTL1, FXYD6, GCH1, GLIPR2, GPR183, H2AX, HNRNPD, IFIT1, IL11, MSC, NFYB, PCNA, PIGS, PSMB8, PTPN1

Column: Table1.xlsx-Sheet1-ARMC6
Genes (24): BCL2, COL15A1, COL1A2, CSTF2, DYNLL2, F10, FARP2, FBP2, FGF12, FSTL3, GEM, GPD1, GPR65, H2AZ1, HAS2, HUS1, IFIT2, IL12A, MSX1, NHP2, PIGT, POLA1, PSMB9, PTPN11

Column: Table1.xlsx-Sheet1-ARMCX1
Genes (24): BCL6, COL16A1, COL5A2, CSTF3, ECT2, F2, FBLN7, FGF17, FKBP4, FUCA1, GFPT2, GPR83, GTF2H1, HBEGF, HIF1A, IFIT3, IL12B, ILF3, MT2A, NOLC1, PIGU, POLA2, PSME1, PTPN2

Column: Table1.xlsx-Sheet1-ARMCX2
Genes (24): BCL7A, COL17A1, COL6A1, CTPS1, EPB41, F3, FGFR3, FLOT1, FUT8, FZD8, GPR183, GPX4, H3-3A, HIF1A, HIRA, IFITM2, IL23A, ING3, MYADM, NOP14, PIGY, POLE, PSME2, REG1A

Column: Table1.xlsx-Sheet1-ARMCX3
Genes (25): BCL7B, COL18A1, COL6A2, CXCL14, EPB41L2, F5, FGL2, FOXS1, G6PD, GADD45A, GSTO1, H2BC12, HBEGF, HMGN2, HPN, IFITM3, IL27, IPO7, MAD1L1, N4BP1, NOP56, POLE2, PPIB, RIPK2, SOCS1

Column: Table1.xlsx-Sheet1-ARMCX4
Genes (25): BCL7C, COL19A1, COL6A3, DAB2, ESPL1, F7, FHIP2B, FTHL17, GADD45B, GAL3ST1, GUCY1B1, HES1, HMGA1, HNRNPA1, HRH1, IFNAR2, IL31, KIF18B, MAD2L1, NFAT5, NPM1, POLE3, PRKCSH, RNF31, SOCS3

Column: Table1.xlsx-Sheet1-ARMCX6
Genes (24): BECN1, CLCF1, COL1A1, COLEC12, DAPK1, EZR, F8, FRMD6, FUT7, GALE, GAS1, HIPK2, HMGB3, HNRNPF, ICAM1, IL10RA, KIF22, MAD2L2, NABP1, NFKB2, POLE4, RHBDD2, RSAD2, STAM2

Column: Table1.xlsx-Sheet1-ARMT1
Genes (25): BID, CNTF, COL1A2, COPZ2, DBF4, FARP1, FCER1G, FSCN2, G3BP1, GALK1, GEM, HK2, HMGN2, HNRNPH3, ICAM4, ICOSLG, IL15, KIF2C, MCM2, NFKBIA, PAIP1, PPP2CA, RINT1, RTP4, STAT1

Column: Table1.xlsx-Sheet1-ARPC5
Genes (25): BIRC5, COL20A1, COTL1, CTF1, DBI, FBXO5, FCN1, GADD45B, GALK2, GJA1, GLI3, HMMR, HOPX, HOXC11, ICOSLG, ID2, IL15RA, KIF4A, MCM3, NR2F2, PARN, PPP2CB, RNF125, SAMD9, STAT2

Column: Table1.xlsx-Sheet1-ARRDC3
Genes (25): BLM, COL21A1, CPXM1, DDAH1, FDX1, FGD4, GAPDHS, GATA4, GLIPR1, GLUD1, HOXC12, HUWE1, IER2, IFITM1, IL18BP, JPT1, KPNA2, LIF, MCM4, NRGN, PDIA5, PPP2R1A, RNF139, SAMD9L, STAT3

Column: Table1.xlsx-Sheet1-ARRDC4
Genes (25): BMP4, COL22A1, COLGALT1, CRIP1, DEK, FGD6, FN1, GCLC, GDPD5, GMFG, HNRNPD, HOXC13, ICOS, IER3, IFNAR1, IL2RB, LBR, MCM5, NRIP2, OSM, PDIA6, PPP2R1B, RP9, SELL, TGFB1

Column: Table1.xlsx-Sheet1-ARX
Genes (25): BMP7, COL23A1, CRISPLD2, DEPDC1, FLNA, FYN, GFPT1, GNG4, GPC1, GPSM3, HNRNPU, HPCA, IER5, IFITM3, IFNGR2, IL10, IL4R, LIG1, MCM6, NTRK3, POP4, PPP2R2A, RPN1, SLC25A28, TLR2

Column: Table1.xlsx-Sheet1-ASPHD1
Genes (25): BOD1, COL24A1, CRTAM, DLGAP5, FLNB, GATA3, GLCE, GNGT2, GPX2, GPX7, HOXC10, HPCAL4, IFIH1, IFNGR1, IL10, IL19, IL6, LMNB1, MCM7, ORAI1, PPP2R3B, PREB, RPN2, SP110, TNF

Column: Table1.xlsx-Sheet1-ASPSCR1
Genes (25): BORA, COL25A1, CSRP1, DYNC2I2, FSCN1, GCA, GLRX, GPBP1, GRB10, GREM1, HPS5, HSPA8, IFIT2, IGF1R, IL10RA, IL20, IL7, LUC7L3, MDM2, PCSK2, PRIM1, PSAT1, RYR1, STAT2, TNFRSF12A

Column: Table1.xlsx-Sheet1-ASS1
Genes (25): BRCA1, COL26A1, CST7, DYNLT3, GEMIN4, GMFB, GMPPA, GPM6A, GSDME, HTRA1, HUS1, IFNGR2, IGF2R, IGSF22, IL12B, IL24, IRF1, LYAR, MYC, PFN1, PRIM2, RPS14, SDF2L1, TAP1, TNFRSF1A

Column: Table1.xlsx-Sheet1-ATAD3A
Genes (25): BRCA2, COL27A1, CTSG, E2F1, GMPPB, GNAI2, GREM1, GSN, GSTO1, ID2, IKZF2, IL12B, IL15, IL15RA, IL22, ILF3, IRF2, MAD2L1, ORC1, PKN1, PSMA1, RRP9, SEC11A, TDRD7, TNFRSF1B

Column: Table1.xlsx-Sheet1-ATAD3B
Genes (23): BRCC3, COL28A1, CXCL12, E2F8, GNAI3, GNE, GRK5, GUK1, HDAC6, IGFBP2, IKZF4, IL15RA, IL26, ILK, INCENP, IRF4, MCM2, ORC2, PLXNB1, PSMA2, SDAD1, TMEM140, TNFRSF21

Column: Table1.xlsx-Sheet1-ATF1
Genes (24): BRD4, COL2A1, CXCR4, EBP, GNB2, GNPDA1, HAPSTR1, HIVEP1, HOOK3, IFNL2, IGFBP3, IL10, IL18, IPO13, IRF5, KATNA1, MCM3, ORC3, PNKD, PSMA3, SEC11A, SEC11C, TRAFD1, TYK2

Column: Table1.xlsx-Sheet1-ATF4
Genes (24): BRD7, COL3A1, CYBB, EID2, GNB4, GOT1, HEATR1, HNRNPR, IFNL3, IGFBP4, IL10RA, IL18R1, IL1A, INCENP, IPO7, IRF7, KIF11, MCM4, ORC4, POU2F3, PSMA4, SEC31A, SEC61A1, TRIM14

Column: Table1.xlsx-Sheet1-ATF7IP
Genes (24): BRINP1, COL4A1, CYBRD1, EPHX1, GNG2, GOT2, HEMGN, HSD3B7, IFNL1, IL13, IL15, IL18RAP, IL1B, IRF8, ITSN1, IVNS1ABP, KIF15, MCM5, ORC5, PPP2R5E, PSMA5, SEC61A2, SERP1, TRIM21

Column: Table1.xlsx-Sheet1-ATG5
Genes (23): BRINP2, COL4A2, CYTH4, ERBB2, GNGT2, GPC1, HHAT, HSP90B1, IFNA1, IL18R1, IL1A, IL23A, IL32, IRF9, KATNA1, KICS2, KIF20B, MCM6, ORC6, PSMA6, SEC61B, SHC1, TRIM25

Column: Table1.xlsx-Sheet1-ATIC
Genes (23): BRINP3, COL4A3, DAAM2, EXO1, GP1BA, GPC3, HIBCH, HTR3B, IFNA2, IL1B, IL1R2, IL6, ISG15, KATNB1, KIF22, KMT2A, MCM7, MTREX, PCNA, PSMA7, PSME3IP1, SEC61G, TRIM26

Column: Table1.xlsx-Sheet1-ATL2
Genes (24): BROX, COL4A4, CXCL8, DAB2, EXO5, GP9, GPC4, HMBOX1, ICAM1, IFNA4, IL1R1, IL33R, IL6ST, ISG20, KIF11, KIF23, KRTCAP2, MELK, PKMYT1, PSMB1, PTGES, SEC63, SLC1A4, TRIM5

Column: Table1.xlsx-Sheet1-ATOH8
Genes (24): BRSK1, COL4A5, DDR2, EZH2, GPD2, GPR87, HMG20A, IER3, IFNA5, IL2RA, IL2RB, IL7R, INHBA, ISOC1, KIF15, KIF2C, LDHA, MKI67, PLK1, PSMB10, RAP2C, SEL1L, SLC30A5, TXNIP

Column: Table1.xlsx-Sheet1-ATOSB
Genes (24): BRSK2, COL4A6, DDX3Y, FABP3, GRB2, GUSB, HNMT, IER5, IFNA6, IL2RB, IL4R, INHBA, ITGA2, ITGB7, KIF1B, KIF4A, LHX9, MLH1, PRKDC, PSMB2, RASSF2, SELENOS, SLC7A5, UBA7

Column: Table1.xlsx-Sheet1-ATP1B3
Genes (23): BTC, COL5A1, DHODH, FAF1, GYS1, GZMA, HRAS, IFNA7, IFNB1, IL3RA, IL6, IRF1, ITGA5, JAK2, KIF20B, KIF5B, LIN28A, MMS22L, PSMB3, PTTG1, RBMS1, SPCS1, UBE2L6

Column: Table1.xlsx-Sheet1-ATP5MC1
Genes (24): BTG1, COL5A2, DHRS12, GYS2, GZMB, ICAM2, IFNA8, IL13, IL4R, IL7R, IRS2, ITGAV, KIF22, KLRK1, KPNA2, LMX1A, MRE11, PSMB4, PTTG2, REL, SPCS2, SPCS3, TIMCC, USP18

Column: Table1.xlsx-Sheet1-ATP5PB
Genes (24): BTG2, COL5A3, CXCL8, DKK3, GZMK, HAX1, IFI16, IFNA10, IL17C, IRF4, ITGB1, JAG1, KIF23, KPNB1, LAP3, LRP8, MSH2, PSMB5, RAD21, RELB, SPCS3, SRPRA, WARS1, ZBED11

Column: Table1.xlsx-Sheet1-ATP6V0B
Genes (23): BTG3, COL6A1, DNAJB5, HDLBP, HNF4A, IFNA13, IGBP1, IL1RAPL1, INHBA, IRF6, ITGB3, JUN, KIF2C, LATS2, LBR, LTBR, MTHFD2, PSMB6, RB1, RPS6KA4, SACK1D, SPTLC1, SRPRB

Column: Table1.xlsx-Sheet1-ATP6V1A
Genes (23): BTG4, COL6A2, DNAJB9, FIGNL1, HK2, HPCAL4, IFNA14, IGF1R, IL27, IRAK2, IRF8, ITGB5, JUNB, KIF3B, LCP2, LIG3, MACROD1, MXD3, PSMB7, RBL1, RSPRY1, SPTLC2, SSR1

Column: Table1.xlsx-Sheet1-ATP6V1C1
Genes (23): BTN2A2, COL6A3, DNAJC3, GCA, HMMR, HSPA1A, IFNA16, IKBKB, IL6ST, IRF1, ITGA6, JUN, KDM6B, KIF3C, LGALS3BP, LMNB1, MAEL, MYBL2, PSMB8, RBL2, RYBP, SPTLC3, STC2

Column: Table1.xlsx-Sheet1-ATP6V1H
Genes (23): BUB1, COL7A1, DOCK2, GGCT, HOMER1, HSPA5, IFNA17, ILK, IRF7, ITGA2, ITGAE, KIF4A, KLF10, LAMA1, LY6E, MAD2L1, METTL13, MYC, PSMB9, RBX1, S1PR2, SPTSSA, TARS1

Column: Table1.xlsx-Sheet1-ATP7A
Genes (23): BUB1B, COL8A1, DPYSL2, GGH, HS2ST1, IFNA21, IL6, ITGA5, ITGAV, ITM2C, ITPKC, KIF5B, KLF2, LAMA2, LYSMD2, MAPK14, MICAL2, NAA38, PSMC1, SFN, SH2B3, SPTSSB, TATDN2

Column: Table1.xlsx-Sheet1-ATXN3
Genes (22): BUB3, COL8A2, DUSP5, GINS2, HS6ST2, IFNB1, IRF1, ITGB3, ITIH5, JADE2, JAK3, KIFAP3, KLF4, LAMA3, MARCKS, MRTO4, NAP1L1, PSMC2, SH3KBP1, SKP1, SREBF2, TSPYL2

Column: Table1.xlsx-Sheet1-ATXN7L2
Genes (22): COL9A1, EBF1, FIRRM, GLO1, HSPA5, IFNW1, IRF2, ITGB8, JAG1, KANSL1L, KLC1, KLF6, LAMC1, MCM2, MYCL, NASP, PSMC3, SKIC3, SKP2, SLAMF8, SRP9, TMT1B

Column: Table1.xlsx-Sheet1-AVP
Genes (23): CACNB4, COL9A2, EBI3, GMCL1, IDH1, IFNK, IRF7, KAT7, KCNA3, KLF9, KNTC1, KRT14, LAMC2, LCLAT1, MCM3, MT2A, NAT10, NBN, PSMC4, SLC12A2, SMAD2, SRPRA, TUBB2A

Column: Table1.xlsx-Sheet1-AVPI1
Genes (23): CACUL1, COL9A3, ECM2, GMNN, IDUA, IFNE, ITGAM, KCNJ2, KCNN2, KPTN, KRT17, KYNU, LIF, MCM5, MTHFD2, NCAPD2, NID1, P3H1, PSMC5, SLC25A18, SMAD3, SRPRB, VEGFA

Column: Table1.xlsx-Sheet1-B3GALT2
Genes (23): CALM1, COLGALT1, EDIL3, GNB3, IER3, IFNG, ITIH1, KCNMB2, KCNT2, LAD1, LAMB3, LATS1, LGALS1, LRIG1, MCM6, MVP, NIT1, NME1, PSMC6, SLC44A1, SMAD4, SSR4, WFS1

Column: Table1.xlsx-Sheet1-B3GALT6
Genes (23): CALM2, COLGALT2, EDNRA, GNPAT, IGFBP3, IL1A, JAK2, KIF1B, KLK9, LAMB3, LDLR, LLGL1, LOX, LRRC8C, MEIS1, MX1, NKX2-3, NOLC1, PSMD1, SLC6A12, SMC1A, STT3A, WIPI1
